Paper: PMC9618578
Gene lists read by software from the paper's tables and supplementary files (Rummagene). Names were converted to human gene symbols, whatever the organism studied; row order is not kept.

Column: 41467_2022_34277_MOESM4_ESM.xlsx-HN120P_HN120PCR1_1-HN120_PCR_resistant_CGs
Caption: Supplementary Data 1
Genes (807): TRNAU1AP, NDUFB7, NFIL3, MAP2K2, MTG2, CHMP1A, TMEM222, MRPL14, PRR3, PIGL, NUP62CL, LAGE3, DHX57, BUB1, SLC25A46, LRRC42, POLR1E, GPALPP1, ZMIZ2, TBC1D7, KLHL42, TIPARP, SPECC1, LGALS3BP, MLF2, KLF6, GCFC2, LRP6, CDC25C, UBE2V1, CARS2, NOP2, DESI1, ZNF165, HOXD11, SAYSD1, SIVA1, SNAI2, MSH3, CHAF1A, TNFRSF12A, FASTKD4, FBXO48, BYSL, ADTRP, BNIP3, TSPO, STX2, TTC32, FSD1L, WDR27, IPO13, SNX24, CYB5D1, ZSWIM6, C3, RABL6, CDC37L1, USP28, HEBP1, BCKDK, DTL, PARP12, XRCC4, PDE12, ZIC2, ZNF622, TOR4A, CHCHD1, MFSD1, ADPRM, PUM3, MISP, PI4KB, LRR1, SRBD1, PDE4DIP, NAA10, LMNA, PTH2R, STK10, EXOC3, MAFF, ZNF718, EIF4A1, PIGB, ARB2A, SUPT20H, ZNF514, OGFRL1, NDUFAF7, MEAK7, LPXN, PLXNB2, PSMD6, MRPS26, ANKRD54, ZNF140, SMIM15, BCL7B, IL1A, ETV3, PLK3, MROH1, NR2F6, TMEM167A, EDEM2, PIN1, IFT74, ARL6, HDAC9, IGHMBP2, TEX264, PSMB9, PTRH2, SLX4, EFCAB7, NDUFB10, ZCCHC9, SENP7, KCNK1, LSM10, MOB3B, CSTF2, RASSF8, INO80B, C1R, FBXO11, PLOD2, CDH2, MPLKIP, ZNF274, ATPAF1, MAP1LC3B, PML, ERMAP, ULBP2, MIMS1, GNG5, SLC25A43, SLC6A8, SACK1D, GMNN, DBNL, LACC1, MIPEP, AACS, AFDN, GLO1, PPIF, STYK1, ENTREP3, AKAP12, TRIM14, ZNF576, MEMO1, RBM45, EMG1, AURKB, SCHIP1, PEAR1, TEX30, UPP1, TFG, ARHGEF28, CHRNB1, MOB3A, SLC25A19, ANKRD49, MAST4, ST7, NXT1, PDK1, CPNE2, ADIPOR1, ATP6AP2, SYS1, TPX2, SUPT3H, IGFBP7, EXOSC3, ACTR10, DIMT1, NPHP3, ZNF266, GYS1, MCTP1, ZNF627, CMAS, HBEGF, MAEA, GABPB1, L3HYPDH, SLC2A8, SPPL2A, NUDT2, FTH1, TRMT13, SLC41A3, PARP9, RBBP9, ATP9B, TMEM45A, DDX55, ZNF33A, POMGNT1, ACAA2, DPM3, TIMMDC1, COX17, ACOT8, CEBPB, PCNX4, LIMK2, OGN, TLE1, COPRS, NT5C3A, SNX29, NABP2, OSCP1, NMRAL1, IRAK1BP1, HEXB, ZNF860, MED31, KIF2C, GNA12, ALG5, PLEK2, DOCK9, ZRSR2, THSD1, ALKBH1, CPAP, UQCC1, NELFE, NEK3, H1-2, NCLN, PXK, SEC11C, SP2, ARMC6, SERPINB1, GSN, PAF1, CMSS1, HSPA14, PDE6D, CDCA7, PEA15, CDK7, TRIM8, PRR4, YIPF1, EIF4EBP1, TRMT10C, MTCL2, SPATA33, GPN2, ARMC9, RFK, SLC35E3, IFITM1, ANKRD39, KANSL1L, ZNF397, GBP1, DEDD2, FLII, RFX3, KMT2A, SLC18B1, WBP2, ZXDC, SLC35D2, PPP4R4, NOTCH2, APOLD1, YIPF4, EXO1, DAZAP1, FN1, FASTKD3, CLTA, FBXO32, TYMS, ARHGEF7, PGS1, ANKDD1A, TMEM177, BIK, FAM162A, HACL1, HAGH, DNM3, ORC1, TRADD, GNA11, KANSL3, SMIM8, DPCD, GINS3, IL7R, TGIF2, ANKRD18B, ITSN2, DMAC1, MAP1B, PPM1G, NUAK2, RNASEH2B, ADA, CACNB2, KPNA5, TMEM260, TDRKH, TMEM243, SMIM13, RAD18, NELFCD, NT5C3B, SMAGP, ADPRS, ASAP2, FANCG, AP3S1, NTHL1, TXNL4A, MGAT5, HSPA1A, CTDSP1, SAMD12, CYB5D2, SQOR, PSMG4, MXD1, POFUT4, WRAP73, MAPK9, TRAPPC13, FUT8, MINK1, NSUN2, SLC25A27, HDLBP, XTBD1, BRPF3, GPR176, ZNF92, FBXO4, MIGA2, IQCB1, LAMTOR5, TTC13, ZNF302, EZH1, DHX16, ASB1, OAS2, RPL36A, LAMB3, PIGW, XDH, POLE, JAGN1, POGLUT1, BASP1, DPH7, MUTYH, SCRN3, H2BC12, CMC1, COX10, GLRX2, DCAF6, SLC30A4, SOCS2, SNX17, CENPQ, ZNF106, KIF18B, RPGR, PHF1, SLC11A2, MED30, DBR1, ATOSA, FAM229B, CERT1, ADM, YIPF3, TMEM161B, POLH, HERC5, DNTTIP1, CDC20, DPH2, PPM1K, CBX1, ING4, STRIP2, MROH6, RELCH, ZNF189, CCNL2, IFIH1, CXCL1, IFIT2, WDR45B, BORCS8, WDR31, NECTIN3, SGMS1, BRD3OS, LRRC58, IFT38, ZNF141, TFAP2C, ZNF597, SMYD2, INTS11, SAMHD1, RRM2, CLK1, NUF2, DMAP1, POLR2M, SOX9, TTLL4, NUDT22, CLK4, CNOT11, BLMH, ILKAP, SACK1A, PCSK7, SUV39H2, KRT80, MRPL55, YEATS4, RBM14, ALKBH3, DEPDC1B, BUB1B, NFKBIZ, APOBEC3B, ORAI3, IPO8, DUSP22, ALG11, DDAH1, CTSB, ATG4A, SLC7A6, ZNF496, ZNF75A, NUDT16L1, CCDC77, NFE2L3, FUCA1, OXSM, HSPBAP1, WDR19, KIAA0753, PON2, ARHGEF39, CC2D1B, ZSWIM4, PEX14, NUFIP2, CST3, TMEM107, FBXO5, NEK2, GTF2F1, BAIAP2L1, ETFRF1, HSF2, KIRREL1, SIRT2, KIFBP, NHP2, TSLIG3B, PCGF6, GUK1, PMAIP1, PLAU, GTPBP2, ANKLE2, STK38, SIGMAR1, TOGARAM1, HLA-B, RMDN3, SLC25A16, RASA2, TCTN1, SAXO6, PLAUR, AKAP8L, ARHGAP11B, HENMT1, BTN2A1, SIRT5, TNFRSF10A, THUMPD2, CMPK1, ARPC5L, ITFG1, SMAP2, TSGA10, SPAG1, POLR3C, MALSU1, TTLL7, ZNF526, PITPNA, BTBD19, TIMM50, ZNF263, GNPTG, INTS3, GTF2E1, PARD6B, SHQ1, ACO1, RAB27A, RNF144B, PHF11, SERTAD4, CD82, CRYBG3, NDC80, ZNF544, NAT9, RWDD2A, DKK1, NEK6, SLC25A39, COA5, KLF4, SHKBP1, LIG4, ASL, CCM2, MARCHF2, MRPL58, GCA, HSBP1L1, MYEOV, ETHE1, TMEM161A, NTAN1, CSGALNACT2, PROSER2, HJURP, MCUR1, NPHP1, NEXN, BCAR3, SLC38A9, NEMP2, PPIC, RRAGA, RBKS, CD320, MPC2, RGMB, MORN2, TEFM, SLC16A2, POP7, CCDC126, GSAP, ZNF124, DDX20, SCPEP1, ACSF3, ASF1B, TOMM5, CENPL, NPIPA1, POLR3F, TPRA1, ITGB5, CREBRF, MST1R, CENPM, TP53, ANO10, MPST, RBBP7, POLG2, TSEN2, CIP2A, SRM, NLK, CCN1, CSF2, FANCL, ZNF148, CHTOP, SLC25A44, TOR1AIP1, ZCCHC2, MFSD12, PDIA3, POLE4, SUCO, FSTL1, KYNU, FAM3A, METTL9, ROCK2, ZNF44, OLR1, METTL22, ZBTB1, LAMC2, ARGLU1, TRAF2, ZSCAN25, RCL1, UCKL1, TRAPPC12, BCL2A1, H2BC5, DHX35, SNIP1, RABL2B, MTFR2, EXOSC5, KRTCAP2, MANF, GAS2L3, PDIA5, CDK5, ATP6V0B, IMPDH1, TSC22D1, SESTD1, CDCA3, TMEM223, CEP72, PLK2, CPSF1, TBCB, CTPS1, KIFAP3, IFIT3, NRM, FLYWCH2, TPST1, XAF1, BORCS5, RHEB, BNIP3L, INTS13, CHMP4B, MIMS2, PFN1, STAP2, ALDH1B1, ARFRP1, BRMS1, SGO1, ARL5B, WDR3, LMF2, MAD2L1BP, KNSTRN, JUNB, NINJ1, DNAJC25, ZNF789, KHDC4, MRPS12, DDX49, ZNHIT1, RPUSD1, ISG20, PYM1, ATOX1, KRT18, ZNF746, PHF10, RIF1, RESF1, SH2D3A, RAD54L, FOCAD, IKBIP, KRT8, ST14, NELFB, RALY, RAD51, SLC35B3, TYK2, UGGT2, ATP6V1B2, TEX10, BMAL2, FIGNL1, TAF11, PLOD1, IFT56, METTL13, MICU2, C2CD5, IRF1, AP5S1, GFOD2, CCDC171, AGBL5, ZNF101, SCML1, UGP2, CDK8, DUS1L, GRAMD2B, SERPINE1, GBA2, ZNF700, EID3, CTDSPL, CCNF, IRS2, SBDS, RHNO1, ARHGDIB, EIF2B1, ZNF689, HMCES, WDSUB1, COQ3, SLC35A5, FUCA2, KBTBD2, VPS33A, SNRPB, HYLS1, F2RL1, ADAM12, KEAP1, NIPA1, HLA-C, PIGH, DNAJC17, ELK3, GOLGA8A, MX1, CTNNAL1, ZNF267, TNFAIP3, GIPC1, HLA-A, URGCP, LRRFIP1, ISCA1, TAF5, RIGI, ST3GAL6, DLGAP5, IMP4, TUBGCP2, PLSCR1, PPP1R18, NME7, ELP6, SPG7, KATNBL1, SCAMP3, PABPC1L, ASXL1, PIEZO1, RPP40, MPC1, WWTR1, ITFG2, ARRDC3, TMX4, SEMA4D, EFNA1, QDPR, PEX11B, GABARAPL2, FBXO25, BICRAL, RBL1, NELFA, THBS1, GNS, DHRS7, NCF2, CREB3L4, CD47, SETD9, UTP18, TIMM17B, ZW10, MOB4, ZNF675, TAP1, RAI14

Column: 41467_2022_34277_MOESM4_ESM.xlsx-HN120P_HN120PCR1_1-HN120P_sensitive_CGs
Caption: Supplementary Data 1
Genes (866): ABHD4, NCALD, ABCC5, SMARCA1, SLC25A3, UNC119B, PPP1R13B, THAP5, TMPRSS4, PRXL2A, PLA2G4A, FKBP5, LAMB1, RRAS2, SQLE, GOLGA5, SLC12A8, MLLT11, PAXBP1, ADD3, ABTB3, PGAP4, PGD, WNT3, CABYR, ZNF28, ASAH1, GSTO2, MORN4, PIGF, MED28, KLHL2, TTC9C, PTDSS1, FBXW4, CDKN1C, TSLIG1, RTN3, LPIN2, DGKA, COL4A6, ALKBH2, CPE, DHDDS, POLR3GL, GOT1, PDLIM1, NUPR1, CDK14, GATAD1, SYT12, ELAPOR2, RMDN1, EMC3, TUBE1, TIMP3, TMEM126B, MSMO1, SMIM11, KRT31, DNAJB4, ECM1, ME1, TMEM80, IFITM2, PIK3C2G, OTUD1, CTSH, HSD17B4, ZDHHC13, AGR2, RAB30, TMEM14A, NEFM, GPNMB, NEFL, FHIT, CRADD, GPRC5C, MCMDC2, CTSC, ZNF518B, CERS3, TGM1, LIN7C, GSTZ1, PHGDH, VAMP5, CDKL1, PRKG2, AKR1C3, RARG, ASH2L, EFEMP1, TAF1D, ALDH1L2, GJB5, U2AF1L4, ZCRB1, MATN2, KLK11, PIAS1, LIPH, EMC1, FBXO3, NME6, GOLIM4, TTC17, CLU, SLITRK6, TENM2, AVPI1, GET1, NECTIN4, DLX2, GAN, JPH1, DAPP1, SCOC, PLAC8, DDX4, ADGRL2, PGAP2, VAV3, PRCP, GJB6, ATL3, NARS2, GPATCH4, SIPA1L1, SYTL1, PROM2, ANP32A, EPHA4, CCN6, KRT13, TKT, DLG3, LTB4R, OAT, EDIL3, PDGFA, CYP2S1, HTR7, DDB2, CNTN1, TRIM59, ADSS1, SEC31A, TAF12, PWP1, ARSI, PLA2R1, EIF1AD, TRNT1, TGIF1, SERPINB2, TRIB3, NUDT12, KITLG, BORA, ALDH1A3, LRRC28, CRYZL1, GAMT, PRKAB1, SLC10A7, PON3, COQ5, MAOB, RPS6KA5, PHKB, SEMA3C, CC2D2A, BPGM, PPP1R14C, CYP4F3, TBC1D31, AKR1B1, ARMCX3, SENP8, ABCA1, UQCC2, LTA4H, SLTM, TLNRD1, EXOSC7, AGO1, ALG13, RAET1G, KLK6, SLC3A2, NMU, PDSS2, CRKL, KDELR3, FMR1, SCD, IGFBP4, ARHGEF3, MT1X, MID1, MDK, VSNL1, ZCCHC10, GLB1, NPNT, PIM2, EPPK1, MAPT, ZNF215, GIPC2, ZNF714, SH3BP2, PRSS3, TCP11L1, CINP, NNT, RASGEF1B, SLC30A9, EPHB6, GNGT1, SLC6A11, RFLNB, CITED2, PKP1, BBOX1, BAG2, NCDN, PPFIBP2, NUDT9, CAVIN2, ADARB1, DDX42, TFPI, CNOT1, ALDOC, STAC, IDH1, DSC3, KLHL13, RDH10, SIN3A, CEP70, MAP2, FXYD3, PSMD13, TACSTD2, MRPL48, CCNB1IP1, FOS, DCBLD1, ANK1, EIF4G3, HADH, UGT8, PTPRS, LHX6, LTO1, SLC39A9, ZNF721, NPL, HPGD, RABGAP1L, MTSS1, IDI1, RNASEL, PCOLCE2, EXOSC9, PTGR1, HSF2BP, RBM4B, TTC5, GPR137B, DDX43, STARD4, PALMD, ZSCAN31, EML1, PCK2, SC5D, NSG1, KLHDC8B, GPRC5A, NADSYN1, AKR1A1, TP53AIP1, GASK1B, PSAT1, AQP3, KRT15, COA1, DIAPH2, ENOPH1, PSMA6, PRSS21, CPT1A, MPI, MAL2, WIPF1, MRFAP1, ID2, HTRA1, SERPINE2, FDFT1, TMSB15B, CASZ1, ENDOD1, SLC1A5, FRMD8, ORC3, TPM2, IFT81, TENM4, HORMAD1, B4GALT4, RARS2, PRTFDC1, MICU1, RELA, MED6, CA13, RIDA, ELOVL5, TBCK, NAT1, FGFBP1, CYP2R1, TSPAN1, CAT, SERPINB13, GLB1L2, SMO, CSRP2, GAL3ST4, PER2, SPTSSA, ESR1, ZNF827, ATP5PO, PIR, OXA1L, PAK1, PNPO, THAP12, ENTPD3, NDUFV2, RAB6A, BTF3L4, DHX15, LYPD3, CLPX, GPX2, CROT, PCLAF, CA12, TIMP1, ASNS, FCHO1, OLFML2A, PRRG4, FAM168A, TDO2, CIAO2A, PSTPIP2, ISL1, S100A14, COL28A1, GALNT7, GNPDA2, ADGRL3, AZIN1, ERVMER34-1, MOB1B, MSI2, ALDH6A1, STOM, METTL1, APOC1, MTFMT, CLNS1A, TENM3, PEG10, LEMD1, HOGA1, MGMT, DTD2, WASHC5, B4GALT5, AKR1C1, BEND6, SLC7A11, POT1, SACK1B, ZNF600, SOWAHC, TMEM138, SCD5, UBE2Q2, KRT10, PCID2, AMZ2, DLGAP1, HCAR2, CDA, ZC4H2, KRT16, ARL6IP1, CMKLR2, MRPL39, PSEN1, NFKBIA, H1-1, FEN1, METAP1, TMEM41B, SPINK5, MEST, PSD4, ARHGEF19, AGA, ANAPC7, ALDH3B1, ALG8, E2F2, DKK3, FBXL5, RNF168, LIPA, TMX2, TRAFD1, ALDH1A1, WASHC4, ANAPC10, SLC1A4, IST1, KLK8, TIMP4, FOXA1, SEMA3D, CDC42BPA, S100A4, TMEM255A, PAQR7, SHANK2, GPATCH2L, KLHL30, IVD, HTRA3, RXRA, GLI1, AKR1B15, DIPK1A, THBD, TPRG1, NRIP3, MT1A, DLG1, TMPRSS11E, TTC22, SLC4A11, CCDC90B, PITHD1, NOA1, GSTA4, TPPP3, PPL, HADHA, LAP3, COPS4, STAT2, DENND2C, NHERF1, ABCG2, SLC48A1, RIBC2, STON2, PGM2L1, MRPL49, HERPUD1, AASDH, HSD17B12, MAPRE2, PPP1R3C, CLCN3, FGFR2, BCO2, NFE2L2, SIRAL2, GTSF1, PDPN, PNLIPRP3, DEPDC7, STARD5, PLAC1, STAT4, KLK7, AAAS, MYLK, KLF10, MTHFD2, RHOBTB3, HSD17B11, NOAZFP, SLC16A14, RNF152, LRTOMT, NADK2, TRIM29, CPNE8, COX6B2, EREG, GLI2, CYP4F11, FBXO21, IL20RB, SLC18A2, VPS41, S100A8, LRIF1, EHD2, BEX5, MT1F, FADS1, MTHFD1, RPL3L, AADAC, PPP2R5C, PRSS23, HPSE, ADAM9, ARHGEF4, RPA2, ELOVL6, GPR157, NAAA, FGGY, UNG, COXFA4, SLFN13, UQCRC2, SCARA3, IARS1, BANK1, MRPL47, MRFAP1L1, PLRG1, FGF13, NDUFB1, AKR1B10, RNF128, OSBP, THAP9, SRPK2, GRHL1, DNMT3B, TSPAN13, LRRC8D, SYCP2, DDIT3, SEL1L3, VANGL2, ST6GALNAC2, FEM1B, SH3BGRL, PRMT3, MANBA, MBNL2, COPS5, PCYOX1, TRIB1, PPAT, CYP1B1, VIPAS39, POLR3B, PPP2R2B, PAAF1, DHCR7, METTL3, STEAP1B, RAB38, LY6D, CYB5A, GBP6, DGKH, PPP2R3C, GM2A, RPS27L, ALDH3A1, DHRS9, BBS4, TSC22D3, RCOR1, TMEM216, DUOXA1, PLAAT3, FBXO27, MACC1, DST, ACAT2, SLC43A3, TNS4, PARVB, LMCD1, MEIS1, MPZL2, ANXA10, PLBD1, HMGB2, CENPC, CASP10, OMA1, ADI1, PGM2, NRDE2, BDKRB1, NRG4, PCBD2, SPIDR, PAPSS1, AJUBA, INTS14, RAPGEFL1, ASCC1, FST, PTHLH, USP3, TMPRSS11D, NUDT19, NT5DC3, TSPAN6, TSPAN7, BMPR1B, CBR1, HDGFL3, SMC1B, DSC2, CLDN1, ATP7A, COMMD6, GJA1, IL1RN, TYW2, GTF2H3, SNX6, EFCAB11, SLC7A8, CCDC88B, NIPSNAP2, SUCLG2, ZNF608, TPD52L1, EBF3, PPARG, SVEP1, SLC38A5, HSPB8, EPHB3, DCXR, TIPIN, FAM219B, INPP5F, BARX2, ASS1, SYBU, GALNT18, OSGEP, KLK10, CCL26, MAPK10, CD58, CYB5R2, NAPEPLD, RNF139, RDH13, CYB561A3, NTN4, TFRC, CRISPLD2, UGDH, EXOC6B, NIPAL1, ANKMY2, SEMA3A, THOC2, WARS1, PITPNM3, KDM1A, PDP1, PLTP, HMGCS1, FAM217B, SLC13A3, GSTK1, DMKN, BHLHE41, NRG1, TXNIP, BAZ1A, RDH11, CUEDC2, GALNT12, SESN3, SLC20A1, GLUL, ZFP90, MMP13, EPHA1, CREG2, TENT5A, TMEM154, GALNT14, ADAM23, FTSJ3, SACK1F, SNAPC5, ZMIZ1, BLVRB, HAS2, IQANK1, ZNF611, BMP7, STEAP4, RETREG3, PSCA, STIP1, ACTL6A, SPOCK3, TBX18, LTV1, SPCS3, DPYSL2, SGCE, NTAQ1, ARID5B, STYXL1, DSG3, CTHRC1, PCYT1A, ANKRD29, RWDD4, TMBIM1, CFL2, CHAC1, RBM6, SLC29A3, FKRP, RAB11A, RFC5, LIMCH1, KREMEN1, SIK1, TBCE, RBP1, ITGB8, HOMER2, ACKR3, ZNF436, GPRASP3, SLC44A5, RABGGTB, CNKSR3, GXYLT2, ARL15, HSPA4L, ACOT2, HINT3, ADGRF1, GAREM1, AHNAK, ZFP36L2, SULT1E1, FAT2, CKB, GCLC, RAB33B, SACK1C, PRPS2, ALDH2, LAMTOR3, CUTC, EIF3L, CRABP2, DENND10, ZC2HC1A, TINCR, RHBDL2, KLF5, RAB3D, BCAT1, MOK, AARS1, SIMC1, WASHC3, TMEM184C, CAMK2D, GUSB, TMEM256, SLAIN2, SCEL, DGKI, LDAF1, CSTB, NAP1L2, CMBL, SMIM14, NMRK1, SLC52A1, MARF1, TM4SF1, CDR2L, XBP1, FAM171B, ARL4D, ANKRD13D, SERINC5, JAK3, MLH3, DECR1, KRT6A, GART, BTG2, UCHL1, TNFSF10, LIAS, SLC39A11, SHOC2, FBXO36, RNF169, UFSP2, DPF2, EPHX2, DPAGT1, DDX60, NCOA7, OXTR, ARHGAP32, HTATIP2, ELP4, KRT5, CTSV, GSKIP, CLCA2, NIPAL4, UIMC1, XXYLT1, PSPH, ERAL1, DNAJA4, PLEKHH2, CDC23, CFH, INPP4B, BCL2L13, EGFL6, SYTL2, ZBTB14, MPZL3, GLDN, SHMT2, AKR1C2, MCM3, GABRE, SRP54, LRATD1, BTC
